Paper: PMC6262225
Gene lists read by software from the paper's tables and supplementary files (Rummagene). Names were converted to human gene symbols, whatever the organism studied; row order is not kept.

Column: Table_1.docx-0-Gene
Caption: gag gene as previously described (28). Primers for PCR are listed in Supplementary Table **1**  Primer sets for qRT-PCR. M, mice; S, simian; H, human; Fp, forward primer; Rp, reverse primer  Click here for additional data file
Genes (8): B2M, CCL3, CCL4, CH25H, IFNG, IL1B, IL6, TNF
